Paper: PMC4876854
Gene lists read by software from the paper's tables and supplementary files (Rummagene). Names were converted to human gene symbols, whatever the organism studied; row order is not kept.

Column: v1.xml-Table_1-Marker
Genes (8): GYPA SELL CD19 SEMA7A FCGR3B CD28 CTLA4 CD14

Column: v1.xml-Table_2-Marker
Genes (6): CD14 CD19 SEMA7A CTLA4 FCGR3B CD28
